Paper: PMC6127923
Source: Rummagene, which extracts columns of genes from supplementary tables. Genes are given as human symbols even where the study used another organism, and not in the table's order.

Column: 12885_2018_4783_MOESM1_ESM.docx-0-Unnamed_0
Caption: LNM and PBC samples. We identified significant differences in methylation levels between patients with G**1**  DNA methylation levels in various types of samples from BC patients with different histological grade. A table containing methylation results for all six genes and statistical evaluation between two groups of patients with G1 + G2 and G3 tumours in samples of peripheral blood cells, primary tumours and lymph node metastases. (DOCX 15 kb)
Genes (5): ADAM23, CXCL12, SNAI1, TWIST1, SNAI2
